Paper: PMC10048312
Source: Rummagene, which extracts columns of genes from supplementary tables. Genes are given as human symbols even where the study used another organism, and not in the table's order.

Column: genes-14-00685.nxml--Signaling_Cascade
Caption: in the molecular mechanisms of thyroid cancer development. Its main components are listed in **Table 3**  The signaling cascades and their components, associated with miR-125bTHBS1OGDHPVRL2RBL2MYCMTHFD1LRHOAPKM
Genes (43): CDKN1B, KMT2A, HK1, MYC, FN1, WNT11, PHYKPL, PKM, TJP1, ACTN4, HDAC2, KMT2D, UBR4, FLNA, RANBP1, ARHGAP35, DOT1L, IL6, EP300, PIK3CA, ELK1, MAPK1, CAV2, KMT5A, IGF2, PPP1CB, COL1A2, LAMA4, RHOA, CDK6, CSNK1E, SOD2, GART, HLA-A, HGF, COL6A1, PLK1, CCDC6, TCF7, TNC, MTHFD1, SMAD4, MAPK3

Column: genes-14-00685.nxml--Components
Genes (8): NECTIN2, PKM, THBS1, MYC, RHOA, MTHFD1L, RBL2, OGDH
